Paper: PMC3771438
Gene lists read by software from the paper's tables and supplementary files (Rummagene). Names were converted to human gene symbols, whatever the organism studied; row order is not kept.

Column: TSWJ2013-856967.nxml--Unnamed_0
Caption: oil, and soybean oil. The detailed composition of these model formulations is presented in **Table 2**  The composition and dissolution parameters of isotretinoin oil-based capsulesF1F2F3F4F5F6F7
Genes (5): ATP5PF, F2, F3, F5, F7
